Paper: PMC9315342
Source: Rummagene, which extracts columns of genes from supplementary tables. Genes are given as human symbols even where the study used another organism, and not in the table's order.

Column: Table1.XLSX-Table5-Hub_Gene_List
Caption: Click here for additional data file
Genes (18): SLC30A8, NEUROG3, PCSK1, UCN3, GAL, CPA1, TACR1, TAC1, CHGA, IAPP, SST, CRH, CALCA, RFX6, CTRB1, CCK, INSM1, CALB1
